Paper: PMC12093323 (part 2 of 2)
Gene lists read by software from the paper's tables and supplementary files (Rummagene). Names were converted to human gene symbols, whatever the organism studied; row order is not kept.

Column: BNEO_NEO-2024-000243-mmc4.xlsx-Proteomics_-_Aza_treatment-Protein_x; BNEO_NEO-2024-000243-mmc4.xlsx-Proteomics_-_ATRA_treatment-Protein_x; BNEO_NEO-2024-000243-mmc4.xlsx-Proteomics_-_Pano_treatment-Protein_x
Genes (301): PLD3 CD109 SYNE3 ADCY3 NDC1 GPAA1 CLCC1 FAS ICAM2 RAB1B DHCR7 SLTM CMC1 MGAT1 VDAC3 HLA-DRB4 CD86 DAG1 NPC1 MCAT RAB8B EFHD2 MPZL1 TMX3 ENPP4 RFTN1 ST14 CD276 TMED1 STT3A FLOT1 RAP1A EPCAM ALG1 MAGT1 HM13 PTPRC TMC8 ICAM3 FLOT2 MTCH2 TMED5 CD48 MFSD6 CCR1 GNPTAB FCRLA GLCE RAB35 TAP1 IGF1R KTN1 ITCH P2RX7 VAMP7 TAP2 GDE1 EHD1 FN1 GOLM1 TAPBP TMED4 PIGK RAB5C ABCB7 CISD2 CLDN1 ATP6AP2 SUN2 SYPL1 LIN7C CYB5B EPHB2 LMAN1 RAB8A CDS2 APMAP IKBIP ICAM5 TOMM20 LAIR1 DSC1 NSDHL CADM1 SOAT1 PEX3 XK TMCO1 MCUR1 LAMP2 CNNM3 RDH11 RAC1 TECR RRP12 PREB MTDH RRAS LAMP1 GGH EBP CNTN1 EMD TFRC SFXN1 CEMIP2 EVI2B SIRPA TMED7 GNA13 TRAM1 PVR PTPRJ LDLR F11R LBR TMCC3 VDAC1 CERS2 NOMO3 ATP7A PCDH1 TIMM21 RHOT2 RAB9A MFGE8 MTX1 CLN3 ABCD3 IGF2R AP2M1 STX4 SEC63 AP2B1 MMGT1 CISD1 PIGS VTI1B FKBP8 ICAM1 CD47 CPT1A BTAF1 AP2A1 MT-CO2 BCAP31 CLN6 CD33 PTPRA PIGT RAB30 SLC26A3 HLA-DRB3 ANO6 CD53 NOB1 ERN1 TMC6 DSG2 CLIC4 RAB18 CD36 PIGU LETM1 RPN2 LEMD3 NCEH1 EGR4 REEP5 SRPRB LMF2 TMX4 ALG6 EMC4 CMC2 NPTN EMB EMC7 PIGG ATP6V0A1 LMAN2 PODXL OCLN CIB1 TMED3 WFS1 SLC1A4 LSP1 SUN1 ACSL1 ACSL3 ACSL4 STOM DLG1 ANKH RHOT1 RHOA CCPG1 FCER2 LRBA CD44 ANXA2 CDC42 TMX1 ABCG2 SLC30A1 ABCC4 DMD RHOG VDAC2 PGAM5 ERAP1 COX7C SEC62 CPNE1 ERAP2 SNTB2 INSR STIM1 SACM1L EFNB1 HLA-DPA1 MOGS CD28 UBR4 RTN4 ELFN1 SDC1 GNB1 DSG1 ECE1 VAPA COX6C TMUB1 CLIC1 TMX2 ODR4 TIMM50 MLEC DCXR BST2 RER1 SFXN3 XPR1 SPCS3 STT3B CAP1 SGPL1 B3GALT4 CD70 ADCY7 L1CAM RHEB CNNM4 NCAM1 TMED9 MCAM MYOF SLC25A10 EMC1 HLA-DPB1 LRP8 OPA1 NCLN IGSF8 IL2RG LY75 SPCS2 RACK1 ALCAM AUP1 RRBP1 CD59 HACD3 TSPO QSOX2 CD38 MGAT2 SCRIB LYN NEO1 TMED2 ESYT1 GGT1 KCNA3 TRPV2 LSR FADS2 RMDN3 RPN1 DDOST CXCR4 GOLM2 ITPR3 ZMPSTE24 HCLS1 CD99 HACL2 ESYT2 C6orf58 STX11

Column: BNEO_NEO-2024-000243-mmc4.xlsx-Proteomics_-_Aza_treatment-Gene_names_primary; BNEO_NEO-2024-000243-mmc4.xlsx-Proteomics_-_ATRA_treatment-Gene_names_primary; BNEO_NEO-2024-000243-mmc4.xlsx-Proteomics_-_Pano_treatment-Gene_names_primary
Genes (562): FLOT2 SLC43A1 GDE1 MT-CO2 KRAS DSG1 ERAP2 ACP2 MMGT1 PIGT SLC39A10 SLC25A22 CD86 ATP11A LAIR1 ACSL3 SLC2A1 MAN1B1 SLC12A2 LAMP2 LNPEP B4GALT3 GNG5 CDS2 ABCD3 SLC16A3 ADCY3 LBR ELFN2 SLC7A5 ABCG2 RAB9A RAB30 SFXN1 ZMPSTE24 KIAA2013 ABCB7 NOTCH2 SLC43A3 LDLR ADAM17 PIGG ENPP4 HLA-DRB1 ANKH BTN3A2 SLC25A24 STOM ACSL4 PLXNB2 RHOG SLC1A5 RAP1A ATL3 HLA-DPA1 IKBIP MYOF CLIC4 CXADR RPN1 CYB5B GOLM2 ATP6AP2 FLVCR1 SLC39A6 TMCC3 SLC25A20 CNP ADCY7 SCRIB ALG1 OPA1 NOTCH1 LY75 TAP2 ERGIC2 NPTN PTPRJ STT3A SCAMP3 FADS2 SLC39A14 TMED5 TMEM43 SIRPA CADM1 PGRMC1 RRBP1 ESYT2 HLA-DRA CPNE1 MPZL1 NCKAP1L TIMM50 ATXN2L CD46 VDAC2 FAM234B TMX2 CD59 RAC1 UBE2J1 SNTB2 SLC7A1 CCDC51 DAG1 RRAS EMC1 LRRC8D SUN1 CALHM6 LCLAT1 NCSTN LSP1 NDUFB6 CYBA RAB8A CD36 CD33 AP2B1 ADAM10 FKBP11 DLG1 ERAP1 LRRC8C ATP6AP1 ATAD3A NOB1 TMEM126A BTN3A3 ATP1A3 LSR TMEM245 TM7SF3 ERLIN2 TMEM214 CLIC1 HLA-DMB ERLIN1 SLC16A1 TNFRSF10A RHOT1 SLC25A19 SLC4A2 TMED3 SLC25A3 VDAC3 PVR CD300A DPY19L1 NCLN ITGB7 COX7C SDC1 HLA-DQA1 CLPTM1 NDUFB11 ALCAM GOLM1 GPR107 LRRC59 TMED9 CD44 HCLS1 SYPL1 SNAP23 ATP13A3 HLA-DPB1 HLA-DRB4 NEO1 VAMP7 RHEB BTN2A1 CNTN1 MTDH MAN2A1 GPR108 PODXL2 SLC5A6 TOR1AIP2 HAVCR2 SLC29A1 UNC93B1 NDUFB5 SEMA4A PGAM5 NDUFB1 SUN2 CD28 PIEZO1 GOLIM4 RAB11A CDC42 EMD BCS1L GALNT7 PIP4K2A HLA-A SLC4A7 GLG1 ODR4 TMEM237 DNAJA2 PTPRA APP CNNM4 HLA-DQB1 SLC25A1 TMEM109 SLC38A2 VTI1B GOLGB1 PTPRC SRGAP2 SYNGR2 CD99 CYC1 CCDC90B CLCC1 CEMIP2 CNNM3 RAB1B SLC35E1 PEX11B SLC25A12 HSD17B12 MFGE8 ACSL1 FAS ITGA3 TM9SF1 ITGB3 DHCR7 SEMA7A FLOT1 INSR SLC17A5 APMAP EPHB2 LEMD3 QSOX2 TRPV2 GXYLT1 SLC19A1 NNT TMCO1 SLC6A6 DIAPH1 EPCAM GALNT2 RHOA DCXR EBP ST6GALNAC4 NECTIN1 TOR1AIP1 SSR1 DSC1 LPCAT2 LMF2 IFNAR1 MTX1 CCR1 EFNB1 UBR4 TMEM87A MTCH2 CISD1 TSPO TMED4 SPTLC1 TMED7 SLC38A5 NCAM1 ERN1 CDC50A CD70 SEC63 DSG2 PNPLA6 SLC30A1 SGPL1 EHD1 ABCC1 PGRMC2 ITGA4 PCDH1 XPR1 EMB SLC29A2 STT3B ATP11B EFHD2 SLC3A2 F11R IGF2R RDH11 TMED2 TMX4 MSN HACD3 CCDC47 BTN3A1 GAPVD1 ATP13A1 CHRM3 ICAM3 FKBP8 IMMT TCIRG1 CD38 TAPBP NPC1 CPD FAM20B XK PEX3 BST2 TNFRSF8 DNAJC1 EMC7 ATP2C1 CIB1 GGT1 SACM1L NDC1 FAM171A2 NCEH1 SCARB1 FAM174A GNA13 PRNP SLC1A4 SPCS3 LMAN2 RTN4RL2 RAB8B SLC26A6 CLPTM1L CD74 TMPO RAB35 DNAJA1 NDUFA13 TMX3 PIGU SOAT1 RAB18 CD109 RNF149 MAN1A1 SLC25A10 B4GALT1 RAB33A ORAI1 FN1 SLTM ATP1B3 CD53 LRBA KCNA3 RPSA TMC6 HACL2 EFTUD2 EVI2B SCARB2 STX4 ICAM2 ELFN1 SEC22B ABCC4 CD99L2 ITPR3 TMUB1 LRRC8A ATP1A1 CYBB PLXNA1 SEC61B CERS2 AUP1 TMX1 L1CAM RRP12 EPHX1 MCUR1 OCLN NAPA MGAT2 CCPG1 SLC6A9 ATP6V0D1 MAN1A2 SLC38A1 SLC25A5 UNC45A NSDHL SELPLG PREB HLA-C SLC12A7 ZDHHC5 SPCS2 CLN3 FAM234A TOMM70 ECE1 MFSD6 P2RX7 PLD3 VDAC1 CPT1A REEP5 STX11 MCAM PLXNA2 SLC7A11 TMEM165 LIN7C WFS1 IL6ST LILRB1 CAP1 ADAM15 SLC25A6 GLCE ST14 ANXA2 ITGA5 DMD KTN1 C1GALT1C1 TAP1 KIDINS220 ICAM5 SLC2A5 MOGS SLC25A13 LGALS1 RAB5C TECR HLA-DRB3 PIGS NOMO3 RER1 ICAM1 FCER2 ITGB5 SLC9A1 SLC9A9 IGSF8 ANO6 MGAT1 TFRC FCRLA CISD2 TXNDC11 BSG LRP8 SLC20A1 TMC8 ATP1B1 TMEM63A ATP2B4 AP2A1 MGAT5 LYN TMEM33 FASN CHST12 IGF1R SCAMP2 M6PR GPAA1 TRAM1 TOMM20 SLC20A2 HLA-E KIAA0319L SSR4 SPINT2 TIMM21 CD47 RPN2 LAMP1 ITFG1 SLC39A8 TMED1 RMDN3 UQCRFS1 ITGAV STIM1 DDOST IL2RG MIA3 MLEC AP2M1 RUSF1 CD48 LETM1 LILRB4 GGH IQGAP1 ALG6 TM9SF2 PODXL IL10RB TM9SF3 AFG3L2 CLN6 TMED10 SEC61A1 DNAJC16 RHOT2 SEC62 RFTN1 ATP2A2 SRPRB SLC25A11 SIGLEC7 TMEM97 CYB5R1 SLCO4A1 CLDND1 TMEM201 FAR1 SLC35B2 RTN4 ITGB1 TMEM94 ERGIC3 BCAP31 CXCR4 CANX ATP7A SYNE3 SEL1L ERGIC1 PIGK HS2ST1 SLC7A6 NUP210 TGOLN2 MAGT1 VAPA EMC4 ATP6V0A1 ITCH COX6C CD276 GNPTAB RAB27A ATP11C B3GAT3 ESYT1 GALNT1 LMAN1 SFXN3 RACK1 ABHD12 HM13

Column: BNEO_NEO-2024-000243-mmc5.xlsx-Phosphoproteomics_peptides-Gene_Name
Genes (1366): TAF6 MASTL PUS7 TET2 YRDC WAC CDC6 PCGF1 DCAF8 RING1 PPIG RNF4 SNTB1 STRAP PBX2 DBR1 REXO4 RPRD2 HNRNPD KIF4A RCC1 DOCK4 MEPCE OSBP ELF1 XPR1 SPICE1 RBM7 PHF3 LAS1L KIAA1217 P2RX7 DNM1L PRR5L TP53BP2 MED24 BCR RECQL4 NUDT5 RFC1 PTK2B SMTN ATR RBM23 SGTA CHERP RPP30 TKT PPIP5K2 PHC3 PAGR1 MIGA2 OFD1 SMG9 HACD3 DVL3 HERC1 SRCAP RNF20 ATAD1 PI4KB STIM1 MTF1 DHX9 PTTG2 ZCRB1 DDX17 PBDC1 OGA IGF2R LCP2 DTD1 CLN6 ROCK2 NADK KMT2A ELL SF3A3 HDAC1 PIF1 MAVS CUL4A XPO5 RBM8A WAS SESN2 KLF2 WNK2 HMOX1 MFSD6 CSNK2B PPRC1 CDV3 PQBP1 MEF2A JPT1 CHEK1 UTP20 SKI USO1 RBM10 PARVB CCNB2 ETV3 MCM10 CFDP1 RBM39 PWP2 RTN3 NUAK1 CNOT4 RSF1 SMG7 ESCO2 BAZ1B ZBP1 POC5 BRD1 RBMX BCL9 POP1 HM13 SCRIB CDK12 FERMT3 WWC1 DSN1 AGAP1 RPP38 PARP12 NUFIP2 EIF3B BICD2 TMC8 P2RY8 RNF25 C2CD5 CLIP1 SON SMG8 KDM2B LDLRAP1 RWDD4 FARP1 DLG1 TPD52L2 SPAST LUZP1 VIPAS39 RERE NAV1 HEBP2 KNL1 TNIP1 SMC3 MIIP WBP11 NELFA PALB2 ATF7 FGD3 LIN54 ITGAL H1-10 NGDN PSME3 RCOR1 STIP1 YLPM1 KIFC1 NIBAN1 SRSF6 RRP12 BRPF1 FKBP5 PRR5 COPB2 AHCTF1 MELK HAUS6 MAP1S MED8 KCTD3 PML CDYL PRKDC WDR77 HAT1 DDX46 CDCA2 DOCK2 CHMP3 SPECC1 TWF2 DHX57 NSF CSDE1 RTKN POLR1G FOXK2 OTUD5 SNX1 DDX24 WASL EEF1G RTN4 CTCF TRAM1 CDK2 CALU JADE1 RMI1 SIN3A BIN2 APOBEC3H FOXO3 OARD1 REXO1 EEF1D LASP1 ATF7IP LEMD3 CDC5L SAFB2 MED19 RPL14 API5 SNX29 NKD2 NUMA1 CDK13 BANF1 MSL1 EEF2 DOCK8 CRTC3 SART3 IL16 FN1 TAF7 REPS1 LTV1 MLH1 FHOD1 WWP2 CCNE2 VGLL4 PLIN3 RIC8A RBM17 CCR1 DFFA IBTK LIN9 GBF1 EFHD2 MARF1 TPRN PAGE5 PTH2 LMNB2 KNOP1 MFAP1 RABL6 MCRS1 ANXA2 ZNF84 LUC7L ELF4 SYMPK IPO5 KANK2 EME1 PWP1 KIF23 APEH UIMC1 CENPH GAS7 RBM34 CHD9 PURB UNG UHRF2 RBM4B MON1A NPM1 FRYL WIZ ASXL3 SH2B2 DIDO1 RUNX3 UBE4B OTUD4 CDR2 HNF1B CIRSR MAPT TRPM7 NEMF ACSL4 TTC7A AIFM1 ESPL1 BUD13 MAST2 ZC3H8 CLK2 MACF1 CELF1 PTBP1 FYRD1 CENPA STAU1 RFX5 HPRT1 EEF1B2 MNX1 RAB7A NDC1 RAD9A FOXK1 LBR TLK2 KLC2 FGF13 DHX36 PHF2 SSH2 CASC3 PRDM1 PSD4 ELK3 AAK1 MBD4 MTBP TAB1 MED26 LRWD1 BLVRB SMAD3 UBL7 GPN1 RBMX2 WDR46 NKTR GTF2B MTDH WDR33 PCLAF ACSL3 CHD4 NRBP1 SGO1 BUB1B NCOR1 NCOR2 CDK18 CCAR2 ID3 PEA15 AP1AR HNRNPM HSF1 SND1 CDC16 HUWE1 ABI1 PMVK NOLC1 RIF1 RRP36 HJURP MLLT6 ATAD5 RBM15 SAMD1 LSG1 TONSL KLF16 PCBP2 SUDS3 SCML2 RSRC2 RBP1 RGS14 PRR11 MVP GIT1 VDAC1 TRIM24 ACACA ECT2 ZZZ3 SMG1 LSP1 CAV1 MDC1 CHD1 PPP6R1 KMT2D PARP4 CCM2 TRA2A TFPT RBM27 BACC1 SLK HMGA1 TFAP4 WDR44 SCAP MECP2 ACSS2 TLN1 RIOX2 SVIL IRS2 FNTB CDS2 PHIP EIF1 UBA5 GIGYF2 LSR XPO4 SP100 MYH9 HMGN1 LMTK2 STRN NOB1 KIF2A MBD2 SMC1A MIER1 EHMT1 LARP7 BUB1 CENPO PSME2 CLK3 FNBP4 RIOK2 LENG8 POLR1F CDCA3 PSMD4 EDC3 SF3B1 PDE4A DPM1 AIP DTWD2 HNRNPK UBN1 FXR1 AKT2 BCL7B RSRC1 EDC4 RGL1 PALM2AKAP2 NAA11 RFC3 DHX29 NCBP2 BAZ2A DMAP1 PHF12 NEK1 TUSC2 TICRR FKBP4 LIN52 DUT MFF SSX3 SRRM2 MINK1 CHD8 NAT10 SRSF1 NOC2L CHMP7 PANK2 THOC1 GNL1 CUX1 TAF4B RRAGC EMD TOE1 HMCES NFIL3 PSMF1 SENP3 TCF12 UTP18 HEMGN STX6 TPD52 VCY SZRD1 KIF11 GSK3B RAD21 TOMM22 CAAP1 PKP2 PTMA SUMO1 NCBP3 DSG2 CCNL2 NCK1 PDCD4 GGA3 STK11 SMC4 FLCN SENP2 ATRX PDZD8 SUCO REEP1 CBX8 NFRKB PTS OXSR1 PNISR DBF4 MTCL1 KDM2A ZMYM4 STX4 ABCF1 RFX7 MTA1 LEMD2 BRD3 SPTBN1 BSDC1 FMNL1 TAF12 CWC27 DDX21 JUN CPSF3 PEBP1 KIF1B PTBP3 PPP1CB CNOT2 NEK7 AKAP1 WDR59 PPIL4 TMX2 BMS1 ARNT PRPF3 POGZ SCAF8 DBNL LAT2 EZH2 ATXN2 CABLES1 UBXN1 UBXN7 GNL3L U2SURP STX10 FCHO2 DDX41 TSC2 SUN2 SYAP1 BRD2 PGM1 NUP98 PRR14 MCM3AP WDR70 UBR5 BRPF3 COG4 UBL4A UBE2T CTU2 ASXL2 PATL1 SPAG5 ESYT2 RRP1B MYC CHD7 EIF3G CLPX RBM26 NELFB CHAF1A PTPN2 HCFC1 ADAT1 TP53RK EIF3A ESF1 KLF3 SYNJ2 SKA2 ALDOA NT5C3A SF3A1 IKZF2 VPS4B FBXW9 MCMBP ADD1 FYTTD1 WRN DHX16 ENSA SRP72 NR2C2 MEF2D CWC22 TPR KLC4 SENP1 XAB2 GTF2I SETD2 LYST YIPF5 HNRNPC CAPZB PUM2 TACC3 KDM5C WIPI2 DCP2 LRCH4 ATG2B FAS KRI1 BAZ1A KRR1 TMCC1 APC CAPS2 POLR2A SKA3 MAP4 HID1 PGM3 RBM22 ATE1 SAP30 STK10 MPZL1 CDC37 PRDM2 CNNM4 NDE1 NONO EIF3J ACTL8 SNW1 MOB1A SAAL1 ULK1 DNMT1 COG1 CUL3 TERF2 SETX MCM7 PCNP KHSRP REPS2 ZHX3 SBNO1 WNK1 GZF1 BMP2K SARNP SNX17 TTC4 ABCF3 CETN2 FANCI HCLS1 TERF1 CCNL1 UMPS PCF11 VDAC2 MYNN ATG4B CCNH IFIH1 NFIC DDX42 SAMD9 PTPRA CLN3 NFX1 LRCH1 OXR1 HDAC9 PAK2 UCKL1 PARD3 ORC6 EIF3K ADD2 CSTF2 MDN1 UPF1 SUGP1 LARP1 IVNS1ABP ABL2 MAST3 VPS50 SHC1 NRDC TRIO HAUS7 FLNA AMPD2 XRCC1 TP53 PGK1 SET DAXX PLEK NGRN RBL2 GMIP RLF SNTB2 ERCC5 RRP15 NCOA7 GAB1 NUDC WDR43 TOP2B ABL1 EIF3E STMN1 PCDH1 SPAG9 DDA1 ILKAP EIF3F BBX PGM2 PHF10 ADAR MED14 MITF IKZF3 RREB1 BCL9L TGS1 MSH6 NOP2 ORC2 NYX TAOK1 PBRM1 HADHA SSRP1 OSTM1 SYNRG SCFD1 PKN1 NOL12 PYCR2 DNAJC19 HSH2D ITPRID2 MRGBP EHBP1 SKP2 DMD CDCA5 SNX2 VPS51 TFE3 SURF2 TASOR EMSY RB1 GRIN1 INPP5D FOXP2 NAA10 RIOK3 SNIP1 MAML1 UBAC1 WDTC1 LPIN1 CENPF WDHD1 CXXC1 HSPB1 NUP50 DCP1B UBP1 MYEF2 HDAC7 WDR12 TJP2 HOMEZ BCOR SF3B2 KDM5A MRTO4 RIMS3 SRSF2 BTAF1 ATAD2 ELOA CDK17 STAU2 MCM2 LIN37 ING5 ASH2L TNIK GPBP1 TMOD3 CRTC1 CDK1 MLXIP PAGE1 BET1 LMNA IKZF1 TCF4 SUZ12 ZNF22 DTL BNIP2 EHD1 CDC23 TLE3 ITSN2 NEDD4 AXIN1 SGPP1 TAOK3 NSD2 STK3 WDR62 VRK3 TTC1 PCBP1 PHRF1 HELB OGFR RBM5 MUS81 CENPC FUBP3 PTOV1 SRSF7 HNRNPL PRKRA IRAK1 PPP1R12A SUN1 MIEF1 CLCC1 SCNM1 NMD3 NCF2 BRCA1 CSTF3 THOP1 NCOA5 CD2AP SPAG1 RFTN1 SFPQ DDX54 DEK FCHO1 MARK3 SMC5 PUM1 BAHD1 DDB2 SNRK TPX2 MYO5A NSRP1 DDX55 CPSF1 NOP56 LIMA1 TFDP1 TXLNA SLC43A2 CCP110 ZC3H4 LIMD1 EVI2B G3BP1 COPA TTF1 PPP6R3 AP3D1 CRTC2 STAT3 RNF31 STAT2 AGGF1 SPECC1L RNF34 GTPBP4 GLYR1 RAB6A COPRS TELO2 PSMG1 CLK4 ITPR3 CENPB DDX52 TMCC3 SLIRP BTK WDR3 TMC6 BRD7 U2AF2 MUC21 STUB1 HMGN5 ZFYVE19 DDX10 NKAP ZW10 SLU7 GAGE4 DCAF1 KAT7 NUCKS1 DTWD1 PYGO2 ANK3 NAGK SLX4 UBE2O ARFGEF2 VPS41 RBM14 PEX1 STT3B PDPK1 DENR SAFB CEP76 SP110 VDAC3 GPKOW ATRIP GIGYF1 STIM2 VAMP4 TXLNG ULK3 DOT1L PPP1CA RBBP6 TOMM34 BACH1 KDM1B MBD1 SP3 MBP TRMT1L EHMT2 SUPT6H MIER3 REEP4 ILF3 CDK14 STX18 NCOA3 MPRIP UHRF1 CORO7 SRRT KCTD5 SKIC2 KAT6A MAT2B SP1 SACS PEX19 NFKB1 CLSPN APBA3 CDK7 GON4L PDS5A RBM25 THOC2 DIP2A ORC1 IWS1 PGAM1 IRF5 ALG3 BET1L POLR3E ARHGAP45 CDK16 FOSL2 FMNL2 CYTIP RPAP3 BTF3 BIRC6 DDX51 ATG9A SBF1 MADD RBM33 PDS5B RPP25 HDAC4 TCEA1 MLF2 SLF2 PCM1 BAG6 SIK3 MCM6 U2AF1 PKN2 TRAF2 SDE2 PDIA6 CBX3 NOP58 FUBP1 UVRAG ECPAS AFF4 PSIP1 JMY UBN2 EDF1 NSUN5 BLNK KIFAP3 RAD18 XPC STK26 CLCN7 PNKP RBL1 EP400 NUP88 SAXO6 ZFR NOL9 URGCP PPP4R2 DTX3L HDAC2 TRA2B LENG1 SLBP SYNE1 SRSF9 NDRG1 TROAP PCNT RAF1 RIOK1 GPAT3 SEC62 FLII CPEB4 PEAK1 RNH1 BRD9 ARCN1 E2F8 SUPT5H RBP2 CSF2RB ERC2 ZMYM3 RBM6 ERH ICE1 COPE USF1 KDM1A HNRNPU PA2G4 CCND2 RECQL5 MTA2 AAGAB NR3C1 TRMT1 EAF1 IRAG2 MLLT1 EPC2 N4BP1 TMX1 AGAP2 RELB NAF1 XBP1 CIZ1 UBTF TRPS1 BAD UBA1 RAD50 RUNX1 TSPY1 CHAF1B SLTM SMAD2 CDK5 TOP2A LSM12 CPSF6 ASF1B UTP3 BPTF CDC20 MYSM1 RFFL PELP1 CDK9 TACC2 DKC1 AGFG1 TFAM SPEN MBD3 AP3B1 AEBP2 UBR4 LIMK2 FOXJ3 ECE2 PABPN1 CLINT1 TRPT1 PARG RMDN3 NOP14 TJAP1 BCAS3 WDR74 PPP6R2 DDX1 PSMD2 MACC1 UFD1 WDR24 TFG PAXX DDX47 ISL2 SELENOS HDGF MEF2C NEO1 FNBP1 PDE5A CNNM3 EGR4 TTC33 PSMD1 WDR75 MORC2 USB1 EPN1 CHD1L CPNE3 PARP1 CCDC9 RPTOR MARK2 CENPU LYN MCM4 SRF TYK2 AKAP9 BCL10 NMT1 PFDN4 NACA ICAM1 DIP2B STRN4 PACS1 TAF1 CSRP1 AGO2 MATR3 BRAF PHF20 POLDIP3 ESYT1 ACLY MCPH1 SKP1 MRE11 AKTIP NOL8 EIF2A MIA3 CPSF7 PHAX NUP93 GFPT1 CCNK PLEC RNPC3 LARP4 ETV6 EXOC1 GTSE1 ZBTB3 CAP1 DCK KAT8 CIC ACTB TCF20 SIPA1 RAB8A CTR9 NEK4 SNX15 JUND RBM4 NELFE CBX4 NSMCE3 SYTL1 CPAP GPSM1 ADHFE1 F11R PDCD5 EIF3C GPRIN3 RRBP1 TOX4 TXNL1 AMFR DDX20 ELK1 DOCK7 ISCU NUP35 DCP1A H2AX DHX8 RBM12 EXO1 XRCC6 AFF1 MKRN2 FBXO4 DGCR8 UBQLN2 WIPF1 NAB1 POLR1C STAT4 DNPH1 COIL NCBP1 ANLN PHF8 TEX2 ACAP2 ZC3HC1 CCDC6 LEO1 SNRPD2 XRN2 MED1 EXOC4 TRIM28 BRD4 TRIP12 MCM3 PATJ TOP1 AKAP8 BRF2 RALY ZNRF2 TACC1 ACD ZEB1 MPHOSPH10 PHF6 HTT FXR2 ADNP STAG1 DDX3X NIPBL SURF6 SRRM1 SYVN1 TMF1 ACOX1 NUF2 PARN ELAVL1 EVI2A SLC1A4 STAT1 MYO9B LMNB1 WDR20 NSUN2 VPS8 KMT2B MTMR3 PABPC4 PIAS1 SPAG7 AAAS ITGAM LPXN HNRNPF CHEK2 AATF KTN1 SRSF3 BAP1 NBN BAG3 KIF15 PHF14 OSTF1 WAPL PRCC CENPT

Column: BNEO_NEO-2024-000243-mmc5.xlsx-KSEA-kinase
Genes (362): STK26 ERBB2 PRKX FYN EIF2AK1 STK38L BMPR1B PDK4 PRKAA1 TYRO3 FRK EIF2AK2 CAMK4 EIF2AK3 LCK MTOR GRK2 FLT3 HIPK3 ROS1 WNK3 CAMK1 MAP3K12 NUAK2 HIPK4 ACVR1B EPHB3 SIK2 CLK3 WEE1 MAPKAPK3 PRKD3 MAP3K1 PTK6 TNIK CLK1 RPS6KA6 MAP3K11 CSF1R CAMK2D AKT3 EIF2AK4 INSRR PAK3 CAMK1D PRKD1 MOK LYN NTRK3 RAF1 MAPK7 SRC LIMK2 MAP2K4 NEK7 PAK1 RPS6KA4 TEK MARK3 TNNI3K JAK3 SLK MAP3K13 MET MAP3K5 MAPK15 PKN3 PRKCQ PLK1 CDK14 EPHB2 CDK6 NIM1K HASPIN PRKDC EPHA1 NUAK1 MUSK WNK4 CDC42BPA MAPK3 PRKACA PLK2 MYLK2 CSK JAK2 SGK2 WNK1 MAP2K6 NEK9 SIK3 RPS6KA1 CDK5 UHMK1 DAPK2 PDK1 ABL2 ROCK2 CAMK2G TAOK1 TYK2 PIM3 AURKC TGFBR1 PAK4 STK4 EPHA2 FLT4 SMG1 ZAP70 IRAK1 STK24 MAPK10 VRK1 SRPK2 IRAK4 STK33 PDGFRA MARK2 EPHA5 STK38 SPHK2 EGFR KIT CDK4 MARK4 PNCK STK3 IGF1R RPS6KA5 EPHA7 CDK8 STK16 AURKB RET ROR1 TRPM7 TEC MAP3K7 TSSK1B PRKCB HIPK2 PTK2 CAMK2A NEK11 MYLK EPHA8 PRKCI BRSK1 JAK1 DYRK3 MAPK13 FGFR3 BMX PLK4 VRK2 AURKA PDK2 INSR GRK1 CLK4 PBK BUB1 PKN1 DYRK1B MAST2 PKN2 CDK1 MAPK1 MAP3K20 GAK GTF2F1 GSK3A TXK EPHB1 PASK PKMYT1 CIT CSNK1A1 OSR1 BMPR1A PRKCH CSNK1G2 FGFR4 MAP3K4 MAPK11 BRAF FGFR2 EPHB4 SYK PIM1 IKBKE TTK MINK1 MKNK1 PDGFRB LATS2 ATR PIK3CG KDR MAPKAPK2 EPHA3 CSNK2A2 ROCK1 BMPR2 RPS6KA3 ULK3 MAP2K5 RPS6KB2 CSNK1G3 SRPK1 PKD2 ROR2 ACVRL1 DCLK1 STK11 ERBB4 GRK7 RIPK2 RPS6KB1 PKD1 CDK12 PDPK1 DYRK4 NLK BUB1B NEK6 DYRK2 CSNK2A1 CDK2 HCK ALK FGR LRRK2 BUB1B-PAK6 PIK3CB GSK3B STK10 PRKCZ MAP3K14 PAK5 MAP3K10 CDK16 MAP2K3 TBK1 PTK2B TSSK2 CAMKK2 PIM2 AXL STK25 SRM MAPK8 TAOK2 PRKCA CSNK1G1 CDK3 MAP4K4 MYT1 TNK2 MERTK MELK MAP2K2 EPHA6 CDK19 GRK3 TESK2 MKNK2 CDC42BPB PHKG2 CDC7 MAP4K5 CAMK2B LIMK1 CILK1 WNK2 AKT2 STK39 PRKACG MATK PAK2 FER MAPK12 CLK2 NEK2 NTRK1 CHEK2 NEK4 PI4KA AKT1 PRKG2 CHEK1 YES1 CDK9 IKBKB DMPK DAPK1 GRK5 MARK1 ABL1 NTRK2 ACTR2 MAPKAPK5 PHKG1 FLT1 ITK MAPK14 SRPK3 CDK7 CAMKK1 SGK3 RPS6KA2 MAP3K8 DYRK1A MAP3K2 GCK BLK CSNK1E ATM PIP5K1C STK17B MOS FGFR1 TLK1 BRSK2 MAP3K3 MAP2K1 ACVR1 DSTYK DCLK2 CSNK1D EEF2K CHUK LTK PRKACB LATS1 EPHA4 SGK1 MAP3K9 PRKG1 PIP4K2B MAPK9 DAPK3 TESK1 TNK1 ARAF PLK3 PRKAA2 MST1R PRKCE TLK2 MAP2K7 NEK1 ACVR2B PDK3 FES PRKCG BTK TTBK1 DDR2 HIPK1 PRKCD
